Paper: PMC10252348
Source: Rummagene, which extracts columns of genes from supplementary tables. Genes are given as human symbols even where the study used another organism, and not in the table's order.

Column: cancers-15-03044.pdf-1-Code
Genes (11): ACADL ATP5PD ATP5PO COX5B HSD17B10 IDH3A IDH3B MT-CO2 PHB1 PHB2 TUFM

Column: cancers-15-03044.pdf-2-Code
Genes (14): ACADL ACADS ATP5PD ATP5PO COX5B HSD17B10 IDH3A IDH3B MT-CO2 PHB1 PHB2 SSBP1 TRAP1 TUFM
